Paper: PMC10604446 (part 7 of 13)
Gene lists read by software from the paper's tables and supplementary files (Rummagene). Names were converted to human gene symbols, whatever the organism studied; row order is not kept.

Column: 12864_2023_9756_MOESM5_ESM.xlsx-S36_Prostate-GENEID
Caption: accuracy, we conducted additional analyses using an alternative classification system for tissue-specific genes (Figure **S5**)  Supplementary Material 5
Genes (1867): A2M, ABCD2, ABHD1, ABHD11, ABHD17C, ABLIM2, ABO, ABTB3, ACAP1, ACE, ACKR2, ACOXL, ACP3, ACP5, ACSBG1, ACSL3, ACSM1, ACSS3, ACVR1C, ADA, ADAD2, ADAM12, ADAM22, ADAMTS14, ADAMTS2, ADAMTS4, ADAMTS5, ADAMTSL2, ADAMTSL4, ADAP2, ADCY5, ADCY7, ADCYAP1, ADGRD1, ADGRE2, ADGRL2, ADGRV1, ADH1C, ADM2, ADORA1, ADORA3, ADRB3, AEBP1, AFMID, AGR2, AGTRAP, AHRR, AIF1, AK7, ALAD, ALDH1L2, ALDH4A1, ALOX12B, ALOX15B, ALOX5, ALOX5AP, AMD1, AMIGO2, AMN, AMPH, ANGPT1, ANGPTL2, ANKDD1B, ANKH, ANKRD18A, ANKRD24, ANKRD44, ANKRD9, ANKS1B, ANO5, ANO6, ANO7, ANOS1, ANPEP, ANXA3, ANXA6, AOAH, AOC1, AP1M2, APBA2, APBB1IP, APELA, APLN, APOC1, AQP11, AQP3, AQP9, AREG, ARFGEF3, ARG2, ARHGAP10, ARHGAP30, ARHGAP4, ARHGAP45, ARHGAP8, ARHGAP9, ARHGDIB, ARHGEF16, ARHGEF37, ARHGEF5, ARID5A, ARK2C, ARMH4, ARRB2, ARRDC1, ARRDC3, ARSI, ASCL2, ASRGL1, ASTN2, ATF3, ATG9B, ATP2A3, ATP2C1, ATP2C2, ATP8A1, ATP8B1, ATRNL1, AZGP1, B3GNT7, B4GALNT3, B4GALNT4, BAG2, BAIAP2, BAIAP2L1, BAIAP2L2, BAIAP3, BANK1, BASP1, BATF3, BCAM, BCAS1, BCAT1, BCL2A1, BDH1, BEND3, BEND4, BEND6, BEST1, BEST3, BHLHA15, BHLHE40, BHMT2, BICC1, BICDL2, BIK, BIN2, BIRC3, BLM, BMAL2, BMP4, BMP5, BMPER, BMPR1B, BNC1, BNC2, BNIPL, BOC, BST1, BTBD19, BTK, C11orf21, C11orf52, C12orf56, C13orf46, C16orf89, C17orf107, C19orf38, C1QA, C1QB, C1QC, C1QTNF2, C1QTNF7, C1R, C1S, C1orf115, C1orf116, C1orf162, C1orf226, C1orf74, C2, C22orf42, C3, C3AR1, C3orf70, C3orf80, C4A, C4B, C4orf50, C5AR1, C5AR2, C5orf63, C6, C6orf132, C7, C8orf88, C9orf152, CA14, CA4, CA8, CABCOCO1, CABLES1, CABP7, CACNA1B, CACNA1C, CACNA1I, CACNA2D3, CACNB4, CADM2, CADM4, CADPS, CALB2, CALHM5, CAMK2B, CAMK4, CAMSAP3, CANT1, CAPN5, CAPN6, CAPS, CARD11, CARD14, CARD9, CARMIL2, CARTPT, CASKIN1, CASS4, CASZ1, CAVIN3, CBLC, CBLN1, CCDC125, CCDC144A, CCDC160, CCDC170, CCDC183, CCDC68, CCDC71L, CCDC74B, CCDC80, CCDC88B, CCL11, CCL19, CCL4, CCL5, CCN1, CCN2, CCN5, CCNB2, CCNF, CCNI2, CCNO, CCR1, CCR2, CCR5, CCR7, CCRL2, CD14, CD163, CD163L1, CD164L2, CD177, CD180, CD2, CD200R1, CD22, CD24, CD247, CD27, CD28, CD300E, CD300LF, CD33, CD37, CD3D, CD3E, CD4, CD48, CD5, CD52, CD53, CD6, CD68, CD69, CD72, CD79A, CD79B, CD84, CD86, CD8A, CD9, CD96, CDC42BPG, CDC42EP5, CDC50B, CDCP1, CDH1, CDH10, CDH11, CDH19, CDH26, CDK15, CDK19, CDKN1A, CDKN2A, CDKN2B, CDO1, CDS1, CEACAM1, CEBPA, CEBPB, CECR2, CELF5, CELSR1, CELSR2, CENPW, CERKL, CES1, CES4A, CFAP57, CFAP69, CFAP70, CFB, CFC1, CFH, CFI, CFP, CGN, CH25H, CHAC1, CHD7, CHDH, CHGA, CHGB, CHI3L2, CHMP4C, CHN1, CHP2, CHRD, CHRDL1, CHRDL2, CHRM1, CHRNA2, CHST6, CHST9, CKMT1A, CKMT1B, CLDN11, CLDN18, CLDN3, CLDN7, CLDN8, CLEC10A, CLEC12A, CLEC5A, CLEC7A, CLGN, CLIC6, CLIP3, CLMP, CLSTN2, CLUL1, CMKLR1, CNGA1, CNKSR1, CNRIP1, CNTD1, CNTFR, CNTN1, CNTN4, COBL, COL13A1, COL14A1, COL15A1, COL16A1, COL1A1, COL1A2, COL22A1, COL26A1, COL28A1, COL5A1, COL5A2, COL6A3, COL8A1, COL8A2, COL9A1, COL9A2, COL9A3, COLGALT2, COMP, CORO1A, CORO2A, CP, CPA3, CPAMD8, CPE, CPEB1, CPED1, CPLX3, CPM, CPNE4, CPNE5, CPVL, CPXM2, CR1, CRB3, CREB3L4, CRISP2, CRISPLD1, CRYBG1, CRYM, CSF1, CSF1R, CSF2RB, CSF3R, CSGALNACT1, CSGALNACT2, CST7, CTHRC1, CTLA4, CTNND2, CTSK, CTSS, CTSV, CTSW, CTTNBP2, CUX2, CWH43, CXCL12, CXCL13, CXCL8, CXCR4, CXCR6, CYB561, CYBB, CYP21A2, CYP2D6, CYP3A43, CYP3A5, CYP4F2, CYP4F22, CYP4F8, CYP4X1, CYS1, CYSRT1, CYTH4, CYTIP, DACT1, DACT2, DACT3, DAPK1, DAPP1, DBI, DCLK1, DCN, DCST1, DCST2, DCXR, DDR1, DDR2, DDTL, DEF6, DEFB132, DEPDC1, DEUP1, DHCR24, DHCR7, DHDH, DHRS13, DHRS7, DIO3, DIPK1C, DISP3, DIXDC1, DLEC1, DLK2, DLX3, DLX5, DMXL1, DNAJA4, DNAJB4, DNALI1, DNASE1, DOCK10, DOCK11, DOCK2, DOK2, DOK5, DOK6, DOP1B, DPEP2, DPP4, DPP6, DPYD, DPYS, DPYSL2, DPYSL3, DRAM1, DRP2, DSC2, DSC3, DSCAML1, DSE, DSG2, DSP, DTNB, DUOX1, DUOXA1, DUSP15, DUSP26, DUSP5, DYNC1I1, DZIP1, DZIP1L, EAF2, EBI3, ECM2, EDA2R, EDIL3, EDNRB, EEF1A2, EFCAB12, EFEMP1, EGF, EGR1, EGR2, EHF, ELAPOR1, ELF5, ELFN2, ELK4, ELMO3, ELMOD1, ELN, ELOVL7, EME2, EMILIN1, EML5, EML6, EMP1, ENHO, ENPEP, ENPP3, ENTPD1, ENTPD2, ENTPD5, ENTREP1, EOMES, EPB41L4B, EPCAM, EPHA1, EPHA3, EPHA5, EPHA7, EPHB1, EPHB2, EPHX2, EPN3, EPOP, EPS8L2, ERAP2, ERBB3, ERBB4, ERICH5, ERP27, ERVFRD-1, ESRP1, ESRP2, ETV1, EVI2A, EVI2B, EVPL, EXOC3L4, EYA1, EYA4, F11R, F13A1, FA2H, FAAH, FAAH2, FADS2, FAIM2, FAM110A, FAM135A, FAM135B, FAM167A, FAM171B, FAM174B, FAM180A, FAM20A, FAM221B, FAM237B, FAM43A, FAM78A, FAM81A, FAP, FAS, FASN, FAT4, FBLN1, FBLN5, FBLN7, FBN1, FBN3, FBXL8, FBXO15, FCER1G, FCGR1A, FCGR2A, FCGR2B, FCGR3A, FCGR3B, FCHO1, FCMR, FCN1, FCN2, FCRL5, FCRL6, FERMT2, FERMT3, FEV, FGD2, FGD3, FGF10, FGF14, FGF22, FGF7, FGFR3, FGFR4, FGR, FHAD1, FHDC1, FHIP1A, FHOD3, FIBIN, FILIP1L, FITM1, FKBP7, FLNB, FLRT1, FLRT2, FMNL1, FMO3, FN1, FNDC5, FOLH1, FOLR2, FOS, FOSB, FOXA1, FOXC1, FOXD2, FOXD3, FOXF1, FOXF2, FPR1, FPR3, FRMD5, FRY, FRZB, FST, FSTL4, FTCD, FURIN, FUT1, FXYD2, FXYD3, FXYD5, FXYD6, FYB1, FYB2, FZD7, GAB2, GAB3, GABRG3, GADD45A, GADD45B, GAL, GAL3ST4, GALNT13, GALNT3, GAPT, GARIN5A, GATA2, GATA5, GATA6, GCAT, GCK, GCNT2, GCNT4, GDF9, GEM, GFI1, GFOD1, GFPT2, GFRA1, GFRA3, GGT1, GIPR, GJC3, GLI2, GLIPR1, GLIPR1L2, GLIS3, GLRB, GLT8D2, GMFG, GMPR, GNG4, GNMT, GOLGA6L10, GOLM1, GOLT1A, GP2, GPBAR1, GPC4, GPC6, GPER1, GPR132, GPR171, GPR183, GPR34, GPR65, GPRC5A, GPRC5C, GPRIN2, GPRIN3, GPT, GPT2, GPX3, GPX8, GRAMD1C, GRB14, GREB1, GREM1, GRHL2, GRID2IP, GRIK1, GRIK3, GRIK4, GRIN1, GRIN2D, GRIN3A, GRK3, GRTP1, GSDME, GSTA1, GSTO2, GSTT2B, GXYLT2, GYPC, GZMA, GZMM, H2AC25, HAP1, HAPLN1, HAPLN4, HAVCR2, HCAR1, HCK, HCLS1, HCN2, HCST, HDC, HEPH, HERPUD1, HEYL, HGD, HGF, HHIPL1, HHIPL2, HID1, HIGD1A, HIP1R, HK3, HLA-DQB1, HLA-DRB5, HMCN1, HMGCLL1, HMGCS2, HMOX1, HNF1B, HOMER2, HOXB13, HOXC10, HOXD10, HOXD11, HR, HRH1, HRH2, HS3ST3A1, HS6ST2, HSD11B1, HSD11B2, HSH2D, HTRA3, HUNK, HYCC1, ICA1, IER5L, IFFO1, IFNLR1, IGF1, IGF1R, IGF2, IGF2BP2, IGFBP3, IGFBP4, IGSF11, IHH, IKZF1, IKZF3, IL10RA, IL11, IL12RB1, IL13RA2, IL15RA, IL16, IL17RB, IL18, IL18R1, IL18RAP, IL1B, IL22RA1, IL24, IL2RA, IL2RG, IL32, IL33, IL33R, IL34, IL36R, IL5RA, IL7R, INHBA, INPP5D, INPP5J, INSC, INSRR, INSYN2A, IQANK1, IQSEC3, IRAG1, IRAK3, IRF4, IRF6, IRX3, IRX5, ISLR, ITGA1, ITGA11, ITGA4, ITGA6, ITGA8, ITGAL, ITGAM, ITGAX, ITGB2, ITGBL1, ITIH6, ITK, ITPR1, ITPRIP, JAK3, JAKMIP1, JAML, JAZF1, JCHAIN, JPT2, JUN, KANK2, KBTBD11, KBTBD8, KCNC1, KCNC2, KCND3, KCNE3, KCNH6, KCNJ11, KCNJ8, KCNK15, KCNN1, KCNN2, KCNQ2, KCNQ3, KCNT2, KDF1, KDM4B, KIAA0319, KIAA0408, KIAA1217, KIAA1755, KIF1A, KIF22, KIF26B, KIF5C, KIFC1, KIFC2, KIRREL3, KIT, KL, KLHDC7B, KLHL31, KLHL5, KLHL6, KLK1, KLK11, KLK15, KLK2, KLK3, KLK4, KLRB1, KLRG1, KLRK1, KREMEN2, KRT18, KRT5, KRT8, KRTCAP3, KSR2, KYAT1, KYNU, L1CAM, LAD1, LAIR1, LAMA2, LAMA4, LAMB3, LAPTM5, LARGE2, LAX1, LCN12, LCP2, LDHD, LEFTY2, LGI3, LGR5, LIF, LILRA1, LILRA2, LILRA5, LILRA6, LILRB1, LILRB2, LILRB3, LILRB4, LILRB5, LIN7A, LINGO2, LINGO4, LIPH, LLGL2, LMAN1L, LMNTD2, LMO3, LMTK1, LMTK3, LOC122455342, LOX, LOXL1, LPAR2, LPAR3, LPAR5, LRAT, LRATD2, LRFN5, LRGUK, LRP1, LRP1B, LRRC2, LRRC25, LRRC26, LRRC34, LRRC46, LRRC56, LRRC75B, LRRC9, LRRIQ1, LRRK2, LRRN3, LRRN4CL, LRRTM1, LSR, LSS, LST1, LTB, LTBP1, LUM, LY86, LY9, LY96, LYVE1, MAB21L1, MAB21L3, MACIR, MACROD2, MAGIX, MAMDC2, MAN1A1, MAP1B, MAP3K21, MAP3K8, MAP4K1, MAP7, MAP7D2, MAP7D3, MAPK15, MAPK8IP2, MAPT, MARCO, MARVELD2, MARVELD3, MASP1, MATK, MB21D2, MCF2L, MCF2L2, MCOLN3, MCUB, MDGA1, ME1, MEAF6, MEFV, MEGF10, MEGF6, MEI1, MEIS1, MESP1, METRNL, METTL24, METTL27, MEX3B, MFAP4, MFGE8, MGP, MILR1, MISP3, MITF, MKX, MLPH, MMD, MME, MMEL1, MMP16, MMP19, MMP2, MMP23B, MMP7, MMP9, MNDA, MNMIP1, MOCS1, MOXD1, MPEG1, MPPED1, MPPED2, MPZ, MPZL3, MRAS, MRC1, MS4A1, MS4A14, MS4A2, MS4A4A, MS4A6A, MS4A7, MS4A8, MSC, MSH5, MSI1, MSMB, MSR1, MSRB3, MTARC1, MTCL3, MTHFD1L, MUC12, MUC2, MUC3A, MUC6, MYADM, MYBL1, MYBPC1, MYCL, MYH14, MYO1E, MYO1F, MYO1G, MYO7A, MYOC, NAAA, NAALAD2, NALCN, NALF2, NANS, NAP1L3, NAT1, NAV3, NCF1, NCF2, NCF4, NCKAP1L, NCMAP, NCOA7, NDNF, NDRG1, NECTIN1, NEDD4L, NEFH, NEGR1, NELL2, NEXN, NFAM1, NFIL3, NGEF, NGF, NHERF1, NHSL3, NIBAN3, NID2, NIPAL1, NIPAL3, NKAIN1, NKD2, NKG7, NKPD1, NKX3-1, NLRP3, NNMT, NOS1, NOS1AP, NOX4, NPAS3, NPDC1, NPIPB15, NPY, NR4A2, NR4A3, NR6A1, NRK, NRROS, NRXN1, NSG1, NSUN7, NT5DC2, NT5E, NTNG1, NTNG2, NTRK1, NUPR2, NWD1, NXPE4, NXPH3, NXPH4, OAZ3, OBSCN, ODAD1, ODAD2, ODC1, OGDHL, OGN, OLFML1, OLFML3, OLR1, OPLAH, OPRK1, OR2A7, OSBPL8, OSCAR, OSM, OSMR, OVCH2, OVOL1, OVOL2, P2RX2, P2RX5, P2RY1, P3H2, PABPC1L2A, PABPC1L2B, PACSIN1, PADI2, PAGE4, PAK4, PANX2, PAQR4, PAQR6, PARP15, PARPBP, PARVG, PASK, PAX9, PC, PCDH1, PCDH10, PCDH18, PCDHB10, PCDHB11, PCDHB12, PCDHB13, PCDHB14, PCDHB16, PCDHB2, PCDHB4, PCDHB7, PCDHB9, PCDHGA12, PCDHGA2, PCDHGA3, PCDHGA4, PCDHGA5, PCDHGB2, PCDHGC3, PCOLCE, PCOLCE2, PCP2, PCSK1N, PCSK2, PCSK4, PDCD1, PDCD1LG2, PDE10A, PDE11A, PDE1C, PDE5A, PDE9A, PDGFC, PDGFRA, PDGFRB, PDIA2, PDPN, PDZRN4, PEAK1, PEAK3, PEBP4, PEG10, PERM1, PGC, PGF, PGM2L1, PGR, PHF21B, PHGDH, PHLDA2, PHYHIPL, PI3, PIANP, PID1, PIEZO2, PIF1, PIK3AP1, PIK3CG, PIK3R5, PIK3R6, PIM1, PKD2, PKDCC, PKIA, PKMYT1, PKP1, PKP3, PLA2G4F, PLA2G7, PLAC9, PLCB2, PLCH1, PLCH2, PLCL1, PLCXD3, PLEK, PLEK2, PLEKHB1, PLEKHG4B, PLEKHH1, PLIN5, PLK3, PLN, PLOD2, PLP1, PLPP1, PLPP2, PLPP3, PLTP, PLXDC2, PMFBP1, PMP2, PNMA2, PNPLA7, PODN, PODNL1, PODXL2, POF1B, PON3, POSTN, POTEG, POTEH, PPEF1, PPFIA3, PPM1E, PPP1R13B, PRAC1, PRAC2, PRCD, PRELP, PRG4, PRICKLE1, PRKCB, PRKCQ, PRKCZ, PRKG1, PROM1, PROM2, PRR16, PRR22, PRRG2, PRRG3, PRRG4, PRRT1B, PRSS21, PRSS8, PSAT1, PSCA, PSD4, PSTPIP1, PTAFR, PTCHD4, PTGDR, PTGDR2, PTGER2, PTGES, PTGFR, PTGIR, PTGIS, PTGS1, PTP4A3, PTPN20, PTPN22, PTPN3, PTPN7, PTPRC, PTPRF, PTPRJ, PTPRN2, PTPRO, PWWP3B, PYCR1, PYHIN1, QRICH2, QSOX1, RAB11FIP4, RAB23, RAB25, RAB26, RAB27B, RAB30, RAB32, RAB37, RAB3B, RAB3IL1, RAB40A, RAB42, RAB44, RAB6C, RAB6D, RAC2, RAC3, RAP1GAP, RAP1GAP2, RARB, RARRES1, RARRES2, RASAL3, RASEF, RASGEF1A, RASGEF1C, RASGRF1, RASGRF2, RASGRP1, RASGRP4, RASL10A, RASL11A, RASL12, RASSF2, RASSF6, RASSF7, RBBP8NL, RBM47, RBP1, RCAN2, RCAN3, RCN3, RCSD1, RD3, RDH11, RDH12, RDH16, RECQL4, REELD1, REEP6, REG4, RELT, RERG, RETREG1, REXO5, RFLNB, RFPL2, RFTN1, RGL1, RGS1, RGS13, RGS17, RGS18, RGS2, RGS22, RGS7BP, RGS9, RHEX, RHOH, RHPN2, RIBC2, RIMS4, RIPK4, RIPOR3, RNASE6, RNF112, RNF122, RNF175, ROBO2, ROBO3, ROR1, RORC, RPRM, RSAD2, RSPH1, RSPO1, RSPO2, RTL10, RUBCNL, RUNX1, RUNX3, RWDD2A, S100A9, S100B, S1PR2, S1PR3, S1PR4, SAA1, SAA2, SACK1B, SACK1D, SACK1F, SACK1H, SALL3, SAMD10, SAMD3, SAMSN1, SAPCD2, SASH3, SAXO2, SBK1, SCAND3, SCD, SCG5, SCGB1D2, SCGB2A1, SCIMP, SCML4, SCNN1B, SCRG1, SDK2, SDR42E1, SEC11C, SEC14L2, SEC14L6, SELL, SELPLG, SEMA3E, SEMA4A, SEMA4G, SEMA6D, SEMG1, SEMG2, SEPTIN1, SEPTIN11, SEPTIN4, SERINC2, SERINC5, SERPINA1, SERPINE2, SERPINF1, SERPING1, SERPINI1, SETBP1, SEZ6L2, SFN, SFRP1, SFRP2, SFRP5, SFTPA2, SFXN2, SGCD, SGSM2, SGSM3, SH2D1A, SH2D2A, SH2D3A, SHC2, SHH, SHISA2, SHISA9, SHROOM1, SHROOM2, SIDT1, SIGLEC1, SIGLEC8, SIGLEC9, SIMC1, SIRAL2, SIRPB1, SIRPB2, SKAP1, SLA, SLAMF1, SLAMF6, SLAMF7, SLC11A1, SLC12A8, SLC13A3, SLC14A1, SLC15A1, SLC15A2, SLC16A11, SLC16A12, SLC16A4, SLC16A5, SLC16A6, SLC16A7, SLC16A8, SLC19A2, SLC19A3, SLC1A7, SLC22A17, SLC22A23, SLC22A31, SLC23A1, SLC24A3, SLC25A10, SLC25A16, SLC25A18, SLC25A37, SLC26A5, SLC27A2, SLC27A6, SLC29A2, SLC2A13, SLC2A3, SLC2A5, SLC2A6, SLC30A4, SLC31A1, SLC34A3, SLC35F1, SLC37A1, SLC37A4, SLC38A5, SLC39A2, SLC39A6, SLC41A2, SLC43A3, SLC44A4, SLC45A3, SLC46A3, SLC51B, SLC52A3, SLC5A7, SLC67A1, SLC7A7, SLC7A8, SLC8A1, SLC8A2, SLC8A3, SLC9A2, SLC9A3, SLCO2B1, SLCO5A1, SLFN11, SLIT2, SMCO3, SMCO4, SMIM31, SMIM5, SMOC2, SMPDL3A, SMPDL3B, SMTNL2, SNORC, SNTB1, SNX10, SNX20, SNX22, SOCS1, SORCS2, SORD, SOWAHA, SOX2, SOX21, SP140, SP8, SPAG6, SPATA13, SPATC1L, SPDEF, SPI1, SPIB, SPINT1, SPINT2, SPIRE2, SPMIP5, SPOCK3, SPON1, SPSB1, SPTBN2, SRCIN1, SRGN, SS18L2, SSTR2, SSTR5, SSUH2, ST14, ST6GALNAC2, ST8SIA4, STAB1, STAP2, STARD10, STAT4, STBD1, STEAP1, STEAP2, STRC, STXBP2, STYK1, SULF1, SULF2, SULT2B1, SUSD2, SVEP1, SYN1, SYNC, SYNE1, SYNE4, SYNGR3, SYT10, SYT11, SYT13, SYT16, SYT17, SYT7, SYTL1, TAC1, TACC2, TACSTD2, TAGAP, TARBP1, TBC1D10C, TBC1D30, TBC1D8, TBL1Y, TBX21, TBX4, TBX5, TCF21, TDRD10, TDRD5, TDRKH, TEKT2, TENM1, TENM3, TESK2, TESMIN, TESPA1, TEX14, TEX22, TEX29, TFAP2A, TFAP2C, TFEC, TFF1, TFPI, TGFB2, TGFBI, TGM2, TGM4, THBS1, THBS2, THEMIS, THEMIS2, THPO, TIGIT, TIMP2, TINCR, TIPE2, TIPE3, TLCD1, TLR1, TLR2, TLR4, TLR6, TM6SF2, TM7SF2, TMC4, TMC5, TMC7, TMC8, TMEM100, TMEM119, TMEM121B, TMEM125, TMEM130, TMEM141, TMEM178B, TMEM184A, TMEM200A, TMEM200B, TMEM200C, TMEM221, TMEM238, TMEM37, TMEM45A, TMEM52, TMEM54, TMEM63A, TMEM71, TMEM79, TMIE, TMIGD3, TMOD1, TMPRSS2, TMSB4X, TMTC1, TNFAIP2, TNFRSF10C, TNFRSF11A, TNFRSF12A, TNFRSF13C, TNFRSF1B, TNFRSF4, TNFSF13B, TNFSF14, TNIK, TNK1, TOX, TOX2, TP63, TP73, TPD52, TPSAB1, TPSB2, TPSD1, TPST1, TRAF3IP3, TREM1, TREM2, TRHDE, TRIB1, TRIB3, TRIM29, TRIM36, TRIM58, TRPC4, TRPM4, TRPM8, TRPV2, TRPV4, TRPV6, TSPAN1, TSPAN10, TSPAN13, TSPAN32, TSPAN8, TST, TSTD1, TTC22, TTC39A, TTC6, TTLL10, TTYH1, TUBA1A, TUBA3D, TWIST2, TWSG1, TXNRD1, TYROBP, UBASH3A, UNC13B, UNC5C, UNC5D, UPK3A, UPP1, USP43, VASH2, VASN, VAV1, VCAM1, VCAN, VEGFA, VENTX, VEPH1, VGLL1, VILL, VIPR1, VIT, VNN2, VSIG2, VSIG4, VSIR, VSTM4, VWA2, VWA5B2, WAS, WBP2NL, WDFY4, WDR97, WFIKKN1, WHRN, WIF1, WNK2, WNT11, WNT2, WNT3A, WSCD2, WWC1, XKR4, XPNPEP2, YBX2, ZAP70, ZBP1, ZBTB42, ZBTB7C, ZC3H12A, ZC3H12D, ZCCHC18, ZCCHC24, ZDHHC12, ZEB1, ZG16B, ZMAT3, ZNF229, ZNF233, ZNF334, ZNF365, ZNF385D, ZNF423, ZNF552, ZNF563, ZNF587B, ZNF613, ZNF676, ZNF697, ZNF726, ZNF761, ZNF804A, ZNF816, ZNF827, ZNF831, ZNF888, ZSCAN1, ZYG11A

Column: 12864_2023_9756_MOESM5_ESM.xlsx-S37_Salivary_Gland-GENEID
Caption: accuracy, we conducted additional analyses using an alternative classification system for tissue-specific genes (Figure **S5**)  Supplementary Material 5
Genes (1314): A1BG, ABCA13, ABCA3, ABCA6, ABCA7, ABCB1, ABCD2, ABCG1, ABCG2, ABI3BP, ACHE, ACKR1, ACOX3, ACSL4, ACSM5, ACSS1, ACTN1, ACTR3B, ACVR2B, ADAM11, ADAM23, ADAMTS15, ADAMTSL1, ADAMTSL3, ADAP1, ADCY3, ADCYAP1, ADCYAP1R1, ADD3, ADGRA2, ADGRD1, ADGRG6, ADGRL4, ADH1B, ADH1C, ADH4, ADIPOQ, ADM, ADM5, ADRA1A, AFMID, AGTR1, AHNAK2, AIF1L, AJAP1, AKAP12, AKR1C1, AKR7A3, AKT3, ALDH18A1, ALDH1A2, ALDH1L1, ALDH4A1, ALKAL2, ALOX5, AMIGO1, AMN, AMPH, ANGPT1, ANGPT4, ANKRD18A, ANKRD29, ANKRD36C, ANO5, ANP32E, ANPEP, ANXA2R, ANXA3, ANXA8, AOC2, AP3B2, APBB1IP, APCDD1, APOBEC3G, APOL1, APOL3, APOL4, APOLD1, AQP7, AR, AREG, ARHGAP28, ARHGAP44, ARHGAP6, ARHGAP8, ARHGDIB, ARHGEF28, ARHGEF37, ARK2C, ARL2BP, ARL4C, ARRDC2, ARSA, ARVCF, ASAP2, ASB5, ASCL2, ASPRV1, ASXL3, ATP10B, ATP11A, ATP13A2, ATP1A3, ATP1B1, ATP2A3, ATP2B2, ATP6V0A4, ATP6V0E2, ATP6V1C2, B3GNT7, BACE2, BAIAP3, BASP1, BBOX1, BCL11B, BCL2, BCO2, BEND7, BHLHE22, BHLHE40, BHMT2, BICC1, BIK, BMF, BMP2, BMP7, BMPER, BMX, BNIP3, BOC, BOK, BRINP1, BSPRY, BST1, C10orf90, C11orf21, C11orf52, C1QTNF3, C1QTNF7, C1R, C1S, C1orf115, C1orf21, C1orf226, C21orf91, C2CD4D, C4A, C4B, C5orf34, C5orf58, C6, C6orf141, C7, C9orf152, CA12, CA13, CA2, CABLES1, CABS1, CACFD1, CACHD1, CACNA1G, CACNA1I, CACNB2, CADM1, CADPS2, CALCOCO1, CALHM6, CALML3, CALML5, CAMK1D, CAMK4, CAMSAP3, CANT1, CAPN5, CARD9, CATSPERB, CAV1, CAV2, CAVIN2, CC2D2B, CCDC134, CCDC69, CCDC74A, CCL14, CCL22, CCL4, CCL5, CCN4, CCND1, CCR7, CD151, CD1D, CD200R1, CD226, CD24, CD247, CD248, CD274, CD36, CD38, CD3D, CD3E, CD69, CD74, CD79B, CD8B, CD96, CDH11, CDH22, CDH23, CDHR3, CDK18, CDK5RAP2, CDKN2A, CDO1, CDON, CEBPA, CELF6, CEP126, CERS4, CES3, CFAP251, CFAP300, CFAP44, CFD, CFH, CFI, CGN, CGNL1, CHL1, CHRD, CHRDL1, CHST7, CHSY3, CIBAR1, CIDEA, CIDEC, CILP, CIMIP2B, CLDN1, CLDN11, CLDN16, CLDN5, CLEC12A, CLEC1A, CLEC2B, CLEC4F, CLIC2, CLIP4, CLMP, CLSTN2, CMTM4, CMTM7, CMYA5, CNGA1, CNR1, CNRIP1, CNTFR, CNTN1, CNTNAP3, CNTNAP3B, COBL, COL10A1, COL18A1, COL23A1, COL4A6, COL7A1, COMP, CORIN, CORO2B, COX6B2, CPD, CPED1, CPM, CPQ, CPXM2, CROT, CSF1, CSRNP3, CST7, CTSC, CTSF, CTSZ, CTTNBP2, CXCL12, CXCL14, CXCR4, CYB561D1, CYP21A2, CYP26B1, CYP2J2, CYP2S1, CYP4F12, CYP4Z1, CYP7B1, CYTH2, CYYR1, DACH1, DACT2, DACT3, DAP, DAPK3, DAPL1, DBNDD1, DCLK1, DCN, DCTN1, DDIT4, DDR2, DENND11, DENND3, DEPTOR, DGAT2, DGKI, DHRS7, DIO3, DIRAS1, DIRAS3, DKK2, DLK2, DLL1, DLX5, DLX6, DMGDH, DMRT2, DMRTA1, DNALI1, DNASE1L3, DOCK11, DOCK3, DOCK5, DOK6, DOP1B, DPP4, DRC11, DSCAML1, DSE, DTNA, DTNB, DTX4, DUSP10, DUSP15, DUSP2, DUSP8, DYNLT2B, EBF1, ECM2, EDARADD, EDIL3, EDN2, EDNRA, EEIG2, EEPD1, EFCC1, EFHC2, EFHD1, EFNA1, EFNB1, EFNB3, EGF, EIF2AK3, EIF4EBP1, ELF5, ELK3, ELN, ELOVL7, EMB, EMX2, ENPP2, ENTPD6, ENTREP2, EPCAM, EPDR1, EPHA3, EPHA4, EPO, EPOR, ERBB3, ERBB4, ERGIC1, ERMP1, ERP27, ESM1, ESPN, ETS2, EYA1, EYA2, EYA4, F10, F13A1, F2RL1, F2RL2, FABP4, FADS2, FAHD2A, FAM107B, FAM114A1, FAM120C, FAM161A, FAM162B, FAM169A, FAM171A1, FAM174B, FAM222A, FAM43A, FAM89B, FANCM, FAR1, FARP1, FAS, FAT2, FAT3, FBF1, FBLL1, FBLN1, FBLN2, FBLN7, FBP1, FBXL16, FBXL7, FBXO17, FERMT1, FGD2, FGD3, FGD6, FGF10, FGF11, FGF12, FGF13, FGF14, FGF2, FGF9, FGFBP2, FGFRL1, FHDC1, FHL5, FIBIN, FKBP10, FLVCR2, FMO5, FNDC5, FOLH1, FOXF1, FOXF2, FOXO1, FREM1, FRMPD1, FSCN1, FST, FUT6, FXYD3, FXYD6, FYB1, FYN, FZD1, FZD7, G0S2, GABRB2, GABRP, GAL3ST4, GALNT14, GALNT3, GALNT8, GARIN5A, GAS1, GASK1A, GATA3, GATA6, GBP4, GBP5, GCNT2, GCNT4, GDAP1, GDF10, GDF5, GDPD5, GFRA1, GGT5, GHR, GIPC2, GJA1, GJC2, GLB1L, GLI3, GLIS1, GLRB, GLT8D2, GLUL, GNAL, GNAO1, GNE, GNG2, GNG4, GNPAT, GP1BA, GPAM, GPAT4, GPD1, GPM6A, GPR132, GPR153, GPR173, GPR183, GPR27, GPR37, GPR87, GPT2, GPX3, GPX8, GRAMD1A, GREM2, GRID1, GRIP1, GSDME, GSTA1, GSTM5, H3C6, HAAO, HACD4, HAND2, HAPLN1, HCAR2, HDGFL3, HES1, HES6, HEXB, HEXD, HEY2, HGF, HID1, HIF3A, HIP1R, HLA-DPB1, HLA-DRA, HLA-DRB1, HLF, HMCN1, HOGA1, HPS5, HPSE, HS6ST1, HSD11B1, HSD11B2, HSPA4L, HTRA3, HUNK, HYAL1, ICA1, ICA1L, IFI44, IFITM1, IFITM10, IFITM2, IFITM3, IGF1, IGF2BP2, IGFBP3, IGFBP4, IGFBP6, IGFBP7, IKZF2, IL16, IL18R1, IL18RAP, IL33, IL33R, IL7, IL7R, INPP5D, INSYN2B, IPCEF1, IQSEC3, IRX4, ISL1, ISLR, ISM1, ITGB3, ITGBL1, ITK, ITM2A, ITPKA, ITPRID2, ITPRIPL1, JAG1, JAG2, JAKMIP3, JAZF1, JPH2, JTB, KBTBD12, KCNB1, KCNH2, KCNIP2, KCNJ15, KCNK5, KCNK6, KCNMB1, KCNQ3, KCNQ4, KCNS1, KCNT2, KCTD1, KCTD12, KIAA1958, KIF12, KIF20B, KIF5C, KIF7, KITLG, KLB, KLHL13, KLHL29, KLHL3, KLK6, KLRF1, KNDC1, KNSTRN, KRT15, KRT18, KRT86, KRTAP5-1, LAMB1, LAMB3, LAMC3, LAMP2, LAYN, LCK, LCN2, LDOC1, LEF1, LEPR, LGALS12, LGR5, LHFPL6, LHX8, LIMCH1, LIMD1, LIN7A, LIPE, LIPH, LMO3, LONRF3, LOX, LPAR1, LPAR5, LPCAT2, LPL, LRATD2, LRCH2, LRFN5, LRG1, LRP1, LRP1B, LRP4, LRRC10B, LRRC73, LRRC8C, LRRC8E, LRRN2, LRRN3, LRRN4CL, LSAMP, LSP1, LTB4R, LTBP2, LTBP4, LURAP1, LURAP1L, LVRN, LY6E, LYRM7, LYSMD4, LYVE1, MAB21L1, MAB21L2, MACROD2, MAGI1, MAGIX, MANEAL, MAP10, MAP2K6, MAP6, MAPK10, MAPK8IP1, MAPK8IP2, MARCHF3, MARCKSL1, MARVELD3, MASP1, MATN3, MBOAT2, MCC, MCTP1, MED12L, MERTK, MET, METTL27, METTL8, MEX3B, MFAP4, MFSD12, MGAM2, MGAT4A, MGP, MIA, MID1, MINAR1, MITF, MLEC, MLPH, MLXIP, MMP17, MMP19, MMP24, MMP27, MMRN1, MN1, MNMIP1, MOB3B, MOCOS, MR1, MRAP2, MRC2, MSC, MST1R, MT1E, MT1G, MT1M, MTURN, MUC15, MUC19, MX2, MYBL1, MYO5B, MYOC, NAGLU, NANS, NAP1L2, NAP1L3, NATD1, NAV2, NAV3, NCALD, NCAM2, NDRG2, NDST1, NECAB1, NEDD4L, NEGR1, NEIL1, NEK3, NEU1, NGF, NHLH2, NHLRC4, NHSL3, NIBAN1, NID1, NKAPL, NKD2, NLGN1, NLRP1, NLRP3, NOS1, NOS1AP, NOVA1, NPC1, NPM2, NPY1R, NPY2R, NPY5R, NR2E3, NR2F1, NR5A2, NRG3, NRK, NRN1, NRP1, NRP2, NTF3, NTF4, NTN5, NTRK2, NTRK3, NUPR1, NXF3, OAZ3, OCIAD2, OLFM1, OLFML1, OLFML3, OMD, OSR2, OTULINL, OXER1, OXGR1, P2RX4, P3H2, P4HA2, PABPC5, PADI2, PAIP2B, PAK5, PAM, PANK1, PAPPA, PAQR4, PAQR7, PAX3, PBX4, PCDH18, PCDH9, PCDHB10, PCDHB15, PCDHB16, PCDHB2, PCDHB6, PCDHB7, PCDHGA2, PCDHGB4, PCDHGB5, PCK1, PCOLCE2, PCP2, PCSK5, PCSK6, PDCD1, PDCD1LG2, PDCD4, PDE10A, PDE11A, PDE1A, PDE1B, PDE2A, PDE5A, PDGFRA, PDLIM1, PDXDC1, PDZD2, PDZK1IP1, PEX5L, PFKFB2, PFKFB3, PGAP1, PGCKA1, PGGHG, PGPEP1, PHB1, PHGDH, PID1, PIERCE2, PIEZO2, PINLYP, PKN1, PKN3, PKNOX2, PLA2G2A, PLA2G4F, PLA2R1, PLAAT5, PLCD4, PLCXD3, PLD5, PLEKHA2, PLEKHG1, PLEKHH1, PLIN1, PLIN5, PLLP, PLOD1, PLPP2, PLPP3, PLS3, PLVAP, PLXDC1, PLXDC2, PLXNA3, PLXNA4, PNMA3, PNPLA3, PODN, PODNL1, PODXL, PODXL2, POLE2, POLR2F, POU2AF3, POU3F3, PPARG, PPFIBP2, PPP1R3B, PPP1R3G, PPP1R9A, PPP4R4, PPTC7, PRCD, PRDM5, PRDM6, PRDM8, PRELP, PREX2, PRKACB, PRNP, PRR33, PRR36, PRR5L, PRRT1, PRRX1, PRSS12, PRSS8, PRTG, PSD4, PTAFR, PTCHD1, PTGER2, PTGFR, PTGS1, PTGS2, PTH1R, PTPN13, PTPN22, PTPRD, PTPRF, PTPRG, PTPRJ, PTPRT, PTPRZ1, PTX3, PYCR1, PYGO1, PYHIN1, PYROXD2, QDPR, RAB11FIP1, RAB17, RAB31, RAB36, RAB44, RAB7B, RADX, RAI2, RAMP2, RANBP17, RAP1GAP, RAP1GAP2, RAPGEF2, RARRES2, RASA3, RASAL1, RASD2, RASEF, RASGEF1C, RASGRF2, RASGRP2, RASGRP3, RASL11A, RASL11B, RASSF3, RASSF6, RASSF9, RBM11, RBM47, RBMS3, RBP1, RBP4, RCAN2, RDH16, RECK, REELD1, REEP2, RERG, REXO2, RFTN2, RGCC, RGL3, RGS1, RGS11, RGS3, RGS4, RGS9, RHBDL3, RHD, RHOV, RIMS2, RIMS4, RIPOR2, RIPOR3, RND2, RNF122, RNF130, RNF150, RNF24, RNF39, ROBO1, ROBO2, ROR2, RPS27L, RRBP1, RSPO1, RSPO4, RTN2, RUNDC3B, RUNX1T1, RUNX3, S100A1, S100A2, S100B, SACK1B, SACS, SALL1, SAMHD1, SATB1, SBK1, SCARA5, SCARB1, SCD5, SCMH1, SCML4, SCN2A, SCN3A, SCN8A, SCNN1B, SCNN1G, SCPEP1, SCUBE2, SDC2, SECTM1, SEMA3A, SEMA3C, SEMA4G, SEMA6D, SEPTIN11, SEPTIN4, SERINC2, SERPINB9, SERPINF1, SERPINF2, SERPING1, SESN3, SFRP2, SH2D4A, SH3BP4, SH3KBP1, SH3RF3, SH3TC1, SHANK2, SHC2, SHISA2, SHISAL1, SHOX2, SHROOM1, SIDT1, SIPA1L3, SKAP1, SKIDA1, SLC12A8, SLC16A10, SLC16A4, SLC16A7, SLC17A5, SLC18A2, SLC19A3, SLC1A1, SLC1A2, SLC1A3, SLC1A7, SLC22A15, SLC22A3, SLC24A3, SLC25A25, SLC25A37, SLC26A9, SLC27A6, SLC28A3, SLC30A4, SLC31A2, SLC35C1, SLC35E2B, SLC35G2, SLC37A1, SLC37A2, SLC38A11, SLC38A3, SLC39A11, SLC39A8, SLC44A3, SLC46A1, SLC4A4, SLC4A7, SLC52A1, SLC6A14, SLC6A15, SLC6A6, SLC7A2, SLC9A1, SLC9A9, SLCO1B3, SLCO2A1, SLFN13, SLIT2, SMCO4, SMIM5, SMPDL3B, SMR3B, SNAI2, SNAP25, SNCA, SNCG, SNPH, SNTB1, SNX10, SOCS1, SOCS2, SOD3, SORCS1, SORD, SORL1, SOX7, SOX8, SPACA4, SPARC, SPATA6L, SPINK2, SPINT2, SPOCK1, SPOCK2, SPON1, SPON2, SPRING1, SPRY1, SPRY2, SPTBN5, SPTSSB, SRCIN1, SREBF1, SRRM2, SSC5D, SSPN, ST3GAL1, STAC, STARD10, STIL, STK32A, STON1, STON2, STOX2, STRA6, STX1B, STXBP2, SULF2, SULT1C4, SULT1E1, SUSD2, SUSD3, SUSD4, SV2B, SVEP1, SYN1, SYP, SYT8, TACC1, TACC2, TACR1, TAL1, TBC1D13, TBC1D16, TC2N, TCEA3, TCF7, TCIM, TECPR2, TENM1, TENM2, TESPA1, TFAP2B, TFCP2L1, TFEB, TFPI, THBS2, TIAM2, TIGIT, TIMP4, TLCD4, TLDC2, TLE1, TM4SF18, TM7SF2, TMED3, TMEM100, TMEM106C, TMEM119, TMEM125, TMEM132A, TMEM132B, TMEM132C, TMEM135, TMEM139, TMEM150C, TMEM176A, TMEM176B, TMEM200A, TMEM200B, TMEM200C, TMEM204, TMEM225B, TMEM236, TMEM237, TMEM255B, TMEM37, TMEM45A, TMEM62, TMEM63C, TMEM87A, TMPRSS2, TMTC1, TMTC3, TNFAIP2, TNFAIP8, TNFRSF11A, TNFRSF13C, TNFRSF19, TNFSF10, TNFSF4, TNN, TP63, TP73, TPH1, TPRG1, TPSB2, TRABD2A, TRARG1, TRHDE, TRIL, TRPC1, TRPV6, TSC22D3, TSC22D4, TSHZ3, TSKU, TSPAN10, TSPAN33, TSPAN5, TSPAN7, TTC7B, TTLL7, TTYH1, TTYH3, TWIST1, TWIST2, TWSG1, UCN2, UGT8, UNC5B, UNC80, USP51, UST, VAMP8, VAV1, VCAM1, VEGFC, VGLL1, VIT, VPS37D, VSIR, VSTM4, VWA1, VWCE, WDR86, WIPF3, WNK3, WNT11, WNT3A, WWC1, XG, XPNPEP2, XXYLT1, XYLB, YBX2, YIPF3, YPEL1, ZAP70, ZBTB38, ZBTB42, ZBTB7C, ZDHHC18, ZDHHC2, ZEB1, ZFHX4, ZFP36L1, ZFP82, ZFPM2, ZNF208, ZNF254, ZNF385B, ZNF423, ZNF442, ZNF488, ZNF518B, ZNF552, ZNF569, ZNF570, ZNF652, ZNF660, ZNF675, ZNF697, ZNF703, ZNF704, ZNF711, ZNF726, ZNF793, ZNF831, ZNF90, ZNHIT6

Column: 12864_2023_9756_MOESM5_ESM.xlsx-S38_Skin-GENEID
Caption: accuracy, we conducted additional analyses using an alternative classification system for tissue-specific genes (Figure **S5**)  Supplementary Material 5
Genes (42): ADH4, ASPNAT, BCAN, BIRC7, CA14, CD8A, CDH4, CILP2, CLEC12B, CRYM, CYP1A1, CYSLTR2, DCT, DIPK1C, FMO3, GJB1, GPR143, GREB1, GYG2, KCNK2, LCNL1, LGI3, LMO3, MLANA, OCA2, PCSK2, PIANP, PLPPR4, PMEL, PTGDS, SFTPC, SLC52A1, SLC6A17, SLC7A5, STAB2, TAC1, THBS4, TRPM1, TUBB3, TUBB4A, TYR, TYRP1
